Paper: PMC8316452
Gene lists read by software from the paper's tables and supplementary files (Rummagene). Names were converted to human gene symbols, whatever the organism studied; row order is not kept.

Column: 41598_2021_94014_MOESM6_ESM.xlsx-Sheet1-Unnamed_2
Caption: Supplementary Table 6
Genes (434): GPR149, PLCXD3, TMIE, JAKMIP1, LHX4, PPP1R1C, CELF5, PIRT, CACNA1I, EAF2, KCNK3, PCLO, LRRC17, ANGPTL6, SLC2A4, PHOX2B, ASB5, ASB12, DRD2, OTC, CA4, TMEM179, KY, RAB39B, SLC17A6, RHCG, FOXA1, CHAT, FIBIN, IHH, SMIM17, ELFN2, APC2, UCP3, SCN3A, CLDN3, PAX2, HOXB9, NHLH2, CELF3, ELAVL4, HRH3, IL17B, GALNT9, SLC7A14, CFAP161, CASQ1, RAB3C, NEUROD6, NPAS1, KCNIP1, PAX5, NTRK1, NPHS2, GAD1, SPHKAP, KIF24, MINAR1, TAC1, FERD3L, NGB, GABBR2, SPATC1, SLC35F4, SV2B, HOXB8, RIPPLY1, ISLR2, KLHL33, AHSG, FOXA2, NRXN3, PRKCG, NETO1, P2RX3, ISL1, KSR2, GOLGA7B, EPHA8, CBLN1, UNC79, CAVIN4, TRIM9, STMN3, IMPG1, OLIG2, TNN, CXADR, SEZ6, NEUROD4, RGS14, SVOP, CPLX2, PLIN5, CPNE6, RTN1, PTPRO, POU4F1, CACNG7, TMEM63C, KCNK10, SNCB, ZDHHC22, KCNC3, GPR12, TLX3, TMEM130, SYP, NEXMIF, RIMS2, FGFBP3, SHH, KCNS2, SERPINA7, SNCG, ADCY1, ADGRD2, DBH, SLC6A11, RORB, CRHBP, CALY, OPRK1, OPRD1, NFASC, LHX3, SP7, NXPH1, NMUR1, MAB21L2, PLIN4, FGF14, PNMA2, SMCO1, CEACAM16, PRR33, GPA33, VSTM1, SERPINA1, NPFFR2, NRAP, ZMAT4, C3orf80, ENO3, MAP2, NRG3, SYT4, PCSK9, PTPRN2, SV2C, SNAI3, OMD, AMER2, DRGX, PRDM12, CLVS2, B3GAT1, GABRG2, OPTC, GRM8, SLC22A8, APCDD1L, SLC22A6, BARHL2, GPM6A, SOST, KCNK9, VIP, ASNS, TBXT, COL27A1, CACNA1B, ST8SIA3, RBFOX3, POU3F4, ERBB3, RPL3L, TTC9B, PNOC, MARCHF4, XKR7, SYT3, TRIM67, SGTB, NEFH, KIF5C, LIPG, DRAXIN, ELAVL3, ROBO3, SLC5A7, GPR26, SCN4A, GABRB3, PEBP4, EGF, SPTBN2, GRM1, PRPH, PLPPR4, GPRIN1, KCNV1, CACNG2, SLC6A1, KCNQ2, DSCAM, DLX5, CHST13, PANX3, NRN1, SALL3, CHRNA6, MLC1, HKDC1, MYT1, DEFB123, CACNA2D2, SKOR2, TRPV1, VWA5B2, COX6B2, LHX1, SULT4A1, CDH8, SLC12A3, RAB3B, POU4F2, DIRAS1, FSTL4, ONECUT2, UBD, SLC6A12, DQX1, EPS8L2, KLHL1, PHOX2A, SCG2, PEX5L, MID1, FAM181A, CACNG3, VGLL3, CHGB, ELAVL2, SLC32A1, PROX2, NETO2, GABRG1, UCMA, OTOF, SLC15A2, FABP7, KCNH8, ELAPOR1, PIPOX, MAPT, LHFPL4, OSBP2, POU4F3, MAST1, FAM135B, IGFBPL1, INA, ARSI, TMEM40, SLITRK1, LHX5, CNN1, ATCAY, WFIKKN2, LAMP5, GLRA1, NEUROD2, ART3, CRYBG2, FBLL1, ZC3HAV1L, VSTM2L, CREG2, CLIC6, BEND4, TARS3, SLC9A2, NHLH1, PRDM13, ALX1, ATP2B2, TTBK1, COL10A1, RTL9, SCN9A, PSD, LRRC2, MYL10, FOSB, KCNH5, GRM5, BCAN, MAPK8IP2, SLC12A5, DISP3, RUNDC3A, CHMP4C, TRPM8, EEF1A2, SAMD10, TRAPPC3L, ATG9B, NRXN2, GAP43, YBX3, CADM3, PRSS56, DPP10, SCRT1, TNFRSF13C, PTPN5, MYL1, RBM11, TLCD3B, ZIC5, GDAP1, GRM3, CKM, DOCK3, VGF, NRSN2, ADD2, FNDC1, MYOZ1, AFP, DPEP1, DNAJC6, SYT14, SYT11, SHISA9, HSD11B2, IBSP, CNTN2, DGKB, KCNA2, NYAP2, GBX2, ACSM5, SGPP2, PAK5, KCNQ4, ECEL1, FSD1, MGAT5B, CKB, IP6K3, TMEM132D, GLRA2, C16orf89, ASIC1, KCNK4, GDAP1L1, AP3B2, FBN2, ISL2, SLC44A5, ENO2, LPAR3, C6, NSG2, SEZ6L2, MYT1L, KCNG2, PLA2G4E, PADI1, COL5A3, MNX1, CCDC184, IQSEC3, CHRNB2, ONECUT1, PRKCZ, TUBB4A, MYBPC2, CELF4, AMER3, FAIM2, OLIG1, PPFIA2, PCSK1, SPINK5, EPHA5, SLC24A1, MYL4, SEPTIN3, SKOR1, CELSR3, GABRQ, CDKL2, SCN10A, SLC25A53, DLK2, NOL4, KIF5A, HECW1, KLHDC8A, SLC45A1, GAD2, RAB33A, GRPR, LHX9, SRRM4, CHRNG, FBP2, MAP9, FOXF2, CDK5R2, GABRE, LMX1B, ANKRD2, TNC, PAX6, SNAP25, SMIM18, SV2A, VSTM2A, KCNA1, ZNF385B, DAO, FETUB, STMN4, CRMP1, ASB15, ANKRD31, ST18, RIMS3, GRIN1, IGSF21

Column: 41598_2021_Article_94014.nxml--Adjacent_protein-coding_genes
Caption: for protein-coding genes around 100 kb upstream and downstream of DE lincRNAs. We found **3**  The correlation between DE lincRNA genes and their adjacent protein-coding genesC17orf105VGLL27SKHMGB1PIP4K2ARAI2NHSIER5ssc-mir-125b-1DLK1CTPS1TUBB6MPPE1MYOM3HOXC6PPARAENSSSCG00000035352ENSSSCG00000033576
Genes (18): MPP2, ZC3HAV1L, SYNE1, PSMD9, ACTA1, MPP3, AFDN, KIAA1549, RHOF, CFAP251, STAM2, TMEM120B, PPY, PAX1, C10orf71, COL18A1, ERGIC1, SLC2A4RG

Column: 41598_2021_Article_94014.nxml--Adjacent_protein-coding_genes_1
Genes (14): RAI2, DLK1, VGLL2, NHS, MPPE1, PPARA, IER5, MYOM3, PIP4K2A, HOXC6, CFAP97D1, CTPS1, HMGB1, TUBB6
